Gene lists read by software from the paper's tables and supplementary files (Rummagene). Names were converted to human gene symbols, whatever the organism studied; row order is not kept.

Genes (16): ALB, CD34, CRP, ELN, FOS, HGF, HIF1A, IFNG, IGF1, IL10, IL6, MMP2, TGFB1, TNF, VEGFA, VWF
Column: CCADD-21-6-909.nxml-Table_4-Gene

Paper: PMC12824866
